Paper: PMC11852217
Gene lists read by software from the paper's tables and supplementary files (Rummagene). Names were converted to human gene symbols, whatever the organism studied; row order is not kept.

Column: animals-15-00525.nxml-Table_4-Chr
Genes (46): ALMS1, APP, ARFGEF2, ARHGAP44, CD34, CFAP58, CYYR1, DIS3L2, DMPK, DNER, DPY19L3, EFHD1, ENTREP1, GAB2, GRIK1, GSG1L2, HHAT, HS6ST3, KCNIP4, LAMC3, LDB2, LEP, LMNTD1, LRATD1, LRMDA, MAMDC2, ME3, MEIOSIN, NARS2, NCOA7, NMNAT2, PALD1, PALLD, POLQ, PRF1, PRKN, PTPRE, RARA, SDK1, SLC7A7, SLC7A8, SPOCK1, STXBP5L, TTLL6, WWOX, ZNF622
